Source: Rummagene, which extracts columns of genes from supplementary tables. Genes are given as human symbols even where the study used another organism, and not in the table's order.

Genes (14): CCL5 CD14 MMP2 MMP1 IGF1 MMP9 VEGFA AGT CP EGFR EGF HBEGF CRP HGF
Column: ehp.1103745.nxml--Parametric_ANCOVA_model
Caption: and no detectable cross reactivity with brominated, chlorinated, or unmodified proteins (see Supplemental Material, **Table 2**)  ELISA microarray ANCOVA on smoking status and 3-nitrotyrosine levels for 24 plasma proteinsPlasma proteinsAGTAmRCD14CPCRPEGFEGFRE-SelctFGFFibrHBEGFHGFICAMIGFLeptinMMP1MMP2MMP9PDGFRANTESSP-ATGFαTNFαVEGFAbbreviations: AGT, angiotensinogen; AmR, amphiregulin; CD14, cluster factor 14; CP, ceruloplasmin; CRP, C-reactive protein; E, high risk for environmental smoke exposure; EGF, epidermal growth factor; EGFR, EGF receptor; E-selct, E-selectin; FGF, basic fibroblast growth factor; Fibr, fibrinogen; HBEGF heparin-binding EGF; HGF, hepatocyte growth factor; ICAM, intercellular adhesion molecule 1; IGF, insulin-like growth factor 1; MMP, matrix metalloprotease; N, never smokers; PDGF, platelet-derived growth factor A; Q, quitter or former smoker; RANTES, regulated upon activation, normal T-cell expressed, and secreted; S, current smoker; SP-A, surfactant protein A; TGFα, transforming growth factor α; TNFα, tissue necrosis factor α; VEGF, vascular endothelial growth factor.

Paper: PMC3230408
